Source: Rummagene, which extracts columns of genes from supplementary tables. Genes are given as human symbols even where the study used another organism, and not in the table's order.

Genes (13): HIP1 MXI1 CSAD CD82 ELAC2 AR EPHB2 KLF6 MAD1L1 RNASEL MSR1 BRCA2 CHEK2
Column: TSWJ2012-842727.nxml--Gene_symbol
Caption: **Table 3**  Top 50 GenesCAV1MAGEA11CALM1CALRTP53FHL2EGFRAPPJUNSMAD3SMAD2ESR1RB1HIPK3BRCA1SMAD1GNB2L1XRCC6UBE2IHDAC1CDC2AESSTAT3IL6STAPPBP2PCAFREPS2FLNARAF1MYCMAPK1TRAF6CCND1SMARCA4HLA-BTRAF2RANBP9PIAS4GSK3BTRIM29FOSIDESRCPXNSLC25A4SP1NR5A1YWHAGAKT1CCNE1

Genes (49): VCL GSK3B CCND1 BRCA1 TLE5 ESR1 CAV1 RACK1 RB1 TGFBR1 HIPK3 KAT2B SMARCA4 CALR FHL2 RANBP9 JUN APPBP2 AKT1 HLA-B REPS2 CALM1 TRAF6 HSPA1A EGFR SMAD3 TP53 BCL2 DLG1 RAF1 MYC XRCC6 PXN SMAD1 ZMIZ1 SMAD2 PRKCA TRAF2 TRIM29 CHGB IL6ST FLNA SELENBP1 MAPK1 APP HDAC1 STAT3 UBE2I MAGEA11
Column: TSWJ2012-842727.nxml--Using_prostate_and_normal_tissue

Genes (49): MAPK1 CCNE1 HDAC1 XRCC6 EGFR APPBP2 UBE2I IL6ST MAGEA11 GSK3B FLNA KAT2B FOS IDE PXN TP53 FHL2 BRCA1 SLC25A4 RB1 CALR AKT1 TLE5 SRC CCND1 JUN TRAF2 TRAF6 STAT3 HLA-B CALM1 MYC APP SMAD1 RANBP9 REPS2 NR5A1 TRIM29 ESR1 SMAD2 SMAD3 HIPK3 RACK1 SP1 SMARCA4 PIAS4 CAV1 YWHAG RAF1
Column: TSWJ2012-842727.nxml--Using_prostate_and_metastatis_tissue

Paper: PMC3354662
